Paper: PMC5237217
Gene lists read by software from the paper's tables and supplementary files (Rummagene). Names were converted to human gene symbols, whatever the organism studied; row order is not kept.

Column: 12864_2016_3416_MOESM3_ESM.ods-diagnostic-Unnamed_0; 12864_2016_3416_MOESM3_ESM.ods-simplified-Unnamed_0; 12864_2016_3416_MOESM3_ESM.ods-non-diagnostic-Unnamed_0
Genes (9): ATP5PF F10 F2 F3 F5 F7 F8 F9 GEN1

Column: 12864_2016_Article_3416.nxml--Unnamed_0
Caption: observed number of heterozygotes, the ancestry of individuals were estimated using maximum likelihood. Table **4**  Classification intervals, giving the range of heterozygote marker counts leading to Fn classification under different assumptions of allele fixedness, and the probability of the classification of the specific back cross generation being correct, using a maximum likelihood modelfromF1F2F3F4F5F6F7Native
Genes (5): ATP5PF F2 F3 F5 F7
